Paper: PMC9886283 (part 196 of 238)
Gene lists read by software from the paper's tables and supplementary files (Rummagene). Names were converted to human gene symbols, whatever the organism studied; row order is not kept.

Column: Table1.XLSX-target_module_dn_symbol-Unnamed_153
Caption: Click here for additional data file
Genes (2467): AACS ABCA3 ABCB9 ABCC6 ABCD1 ABCE1 ABCF3 ABHD10 ABHD11 ABHD8 ABT1 ACACA ACADL ACADM ACADSB ACAT1 ACBD3 ACE ACKR4 ACLY ACOT8 ACP6 ACSF2 ACSL1 ACSM5 ACTL6A ACTL6B ACTMAP ACTR1A ACVR1 ADAMTS9 ADAMTSL4 ADCY7 ADD1 ADD3 ADGRB2 ADH1B ADH5 ADISSP ADM ADSS2 ADTRP AFG2B AFG3L2 AGBL5 AGGF1 AGPAT5 AGRN AHCY AHCYL1 AIDA AIMP2 AJAP1 AK1 AK2 AKAP17A AKAP6 AKAP7 AKIRIN1 AKR1B1 AKR7A2 AKT1 AKT3 ALDH18A1 ALDH1B1 ALDH1L1 ALDH3A1 ALDH3B1 ALDH9A1 ALDOA ALMS1 ALOX12 AMD1 AMMECR1 AMOTL2 ANAPC15 ANAPC5 ANGEL1 ANGEL2 ANKRA2 ANKRD11 ANKRD2 ANKRD49 ANKRD6 ANP32A ANP32B ANP32E ANXA3 ANXA7 ANXA9 AP1AR AP1M2 AP2M1 AP2S1 AP3B1 AP3B2 AP3D1 AP5Z1 APBB1 APBB1IP APBB3 APEX1 APOBR APOD APOOL APP APPL2 ARF1 ARFGAP1 ARFIP1 ARFIP2 ARHGAP1 ARHGAP11A ARHGAP17 ARHGAP19 ARHGAP22 ARHGEF10L ARHGEF2 ARHGEF28 ARHGEF5 ARID3A ARID3B ARID4B ARL15 ARL3 ARMCX4 ARMCX5 ARMH3 ARNT2 ARPC1B ARPC5 ARPC5L ARPP19 ARSB ARSJ ASAP1 ASB13 ASCC1 ASF1B ASGR1 ASIC2 ASL ASMTL ASNS ASPM ASPN ASS1 ASXL1 ATAD3A ATF1 ATF7IP2 ATG101 ATG12 ATG14 ATG5 ATN1 ATOSB ATP11A ATP13A1 ATP13A2 ATP1A2 ATP1B1 ATP2A2 ATP2B1 ATP5F1A ATP5F1B ATP5F1C ATP5F1D ATP5IF1 ATP5PD ATP5PO ATP6AP1 ATP6V0E2 ATP6V1B2 ATP6V1C1 ATP6V1F ATP7B ATP8B2 ATXN7 AURKA AUTS2 AVEN B3GALT2 B3GALT4 B3GAT1 B4GALT4 B4GALT5 B4GALT7 B4GAT1 BAD BAG2 BAG3 BAHD1 BAK1 BANK1 BATF3 BAX BAZ1A BAZ1B BBIP1 BBS7 BBS9 BCAR3 BCKDHB BCKDK BCL10 BCL11A BCL2L11 BCL2L14 BCL6 BCL7B BCL9 BCLAF1 BEAN1 BECN1 BEND5 BEST1 BEX4 BHLHE40 BICC1 BIN1 BIN2 BIRC5 BLCAP BLK BLM BLMH BLVRA BLZF1 BMP6 BMS1 BNIP3L BOP1 BPHL BPTF BRCA1 BRD2 BRD3 BRD3OS BRD8 BRF1 BRINP1 BRIP1 BRMS1 BRSK2 BSN BTBD2 BTBD3 BTN2A2 BUB1 BUB1B BUD23 BZW2 C12orf43 C1GALT1 C1QTNF1 C2 C21orf91 C2CD3 C2CD5 C2orf72 C3orf18 C4BPA C4BPB C9orf78 CA14 CA4 CABYR CACNA1H CACNA1I CACNA2D3 CACNB1 CACNG4 CADM3 CADPS2 CALCOCO1 CALU CALY CAMK2B CAMKK2 CAMKV CAMLG CAPN10 CAPN11 CAPN2 CAPN3 CAPN7 CAPNS1 CAPRIN1 CARHSP1 CARM1 CASC3 CASQ2 CASS4 CAST CASZ1 CAV1 CBFB CBR1 CBX3 CCDC15 CCDC177 CCDC186 CCDC22 CCDC47 CCDC57 CCDC59 CCDC81 CCDC86 CCDC88A CCDC88C CCKBR CCL18 CCL22 CCL23 CCN1 CCN5 CCNA2 CCNB1IP1 CCND1 CCND3 CCNE1 CCNG1 CCNI CCNT1 CCT2 CCT4 CCT5 CCT7 CD151 CD163 CD19 CD226 CD28 CD300A CD320 CD40 CD48 CD59 CD79B CD83 CD84 CD86 CD8A CD9 CDADC1 CDC123 CDC20 CDC23 CDC25A CDC25B CDC42EP1 CDC42SE1 CDC45 CDC50A CDC6 CDC7 CDCA3 CDCA4 CDCA8 CDCP1 CDH13 CDH2 CDH20 CDH6 CDH8 CDH9 CDIP1 CDK1 CDK19 CDK2AP2 CDK3 CDK4 CDK6 CDKAL1 CDKL3 CDKN1B CDKN3 CDO1 CDON CDT1 CEACAM1 CEBPB CEBPG CELF1 CELSR2 CEMIP2 CENPA CENPB CENPN CEP112 CEP152 CEP295 CEP55 CEP70 CEP97 CERK CERS4 CES2 CETN3 CFAP44 CFAP69 CFH CFP CGRRF1 CHAC1 CHAF1A CHD1 CHERP CHI3L1 CHMP2A CHPF CHPT1 CHRNA10 CHSY1 CHTOP CIAO2B CIAPIN1 CIDEA CILK1 CKAP4 CKAP5 CKLF CKS2 CLASP2 CLCN5 CLCN7 CLDN5 CLEC10A CLEC16A CLEC1A CLEC4A CLIC1 CLIP3 CLN8 CLPTM1 CLSTN1 CLSTN2 CLUH CLUL1 CMA1 CMC2 CMKLR1 CNDP2 CNOT7 CNOT9 CNTN1 CNTN2 COA1 COA3 COASY COG2 COG4 COG7 COL15A1 COL6A2 COL8A2 COL9A2 COLEC11 COLGALT1 COLQ COMP COMT COPB2 COPG1 COPS4 COPZ1 COQ4 COQ7 CORO2A COX15 COX5B COX6A1 COX6B1 COX7A2 CPE CPEB1 CPED1 CPNE6 CPQ CPSF6 CRABP1 CRABP2 CREB1 CREBL2 CREG1 CRHR1 CRIPT CRK CROT CRYZ CSDC2 CSE1L CSF2RB CSF3 CSK CSNK1A1 CSNK1E CSPP1 CST3 CTBP2 CTCF CTDSP2 CTH CTNNBIP1 CTNND1 CTNS CTR9 CTRL CTSL CTSS CUEDC2 CUX2 CXCL10 CYB561D2 CYC1 CYCS CYFIP1 CYLD CYP2C18 CYP2D6 CYP51A1 CYP7B1 CYTH1 CYTH2 CZIB DACH1 DAG1 DAP DARS1 DARS2 DBF4B DBP DCAF8 DCPS DCTD DCTN3 DCTN4 DCTN5 DCTPP1 DDB1 DDN DDX1 DDX11 DDX18 DDX19A DDX24 DDX39A DDX47 DDX50 DDX54 DECR1 DECR2 DEGS1 DELE1 DENND1B DENND4B DENND6B DENR DEPP1 DERA DES DFFA DGKQ DGUOK DHCR7 DHFR DHPS DHTKD1 DHX15 DIPK1A DIPK2B DIRAS2 DIS3 DLD DLG5 DLGAP1 DLGAP5 DMPK DMTN DNA2 DNAH17 DNAH6 DNAH7 DNAJA1 DNAJB1 DNAJB12 DNAJB4 DNAJC11 DNAJC12 DNAJC28 DNALI1 DNASE1 DNM1L DNMT3A DNPEP DOC2A DOCK6 DOK5 DPF2 DPH2 DPM1 DPP4 DPYSL3 DRC11 DRC4 DSC2 DSC3 DSTYK DTL DTX2 DTX3 DTX4 DUSP14 DUSP3 DUT DVL3 DYM DYNC2I1 DYNLL1 DYNLT3 E2F8 E4F1 EAPP EBNA1BP2 EBP ECD ECHDC1 ECHS1 ECT2 EDA EDC3 EDC4 EDF1 EDIL3 EEF1A1 EEF1A2 EFCAB11 EFCAB14 EFCC1 EFHD2 EFNA1 EFNA3 EFNA4 EFNB1 EGR2 EIF1 EIF1AX EIF1B EIF2B5 EIF2D EIF2S3 EIF3B EIF3D EIF3E EIF3F EIF3J EIF3K EIF4B EIF4EBP1 EIF4G2 EIF5 ELAC2 ELMO1 ELMO3 ELOA ELOVL6 ELP4 EMC3 EMC8 EMCN EMD EML3 EMP3 ENAH ENDOG ENDOU ENO1 ENOX2 ENSA EPB41L2 EPB41L4A EPB41L4B EPHB1 EPHX1 EPHX3 EPN3 EPOR EPRS1 ERBB2 ERBB4 ERC1 ERCC5 ERG28 ERICH1 ERLIN1 ERLIN2 ERMAP ERO1A ERP29 ESD ESM1 ESRP1 ESRP2 ESRRA ETFB ETS1 ETS2 ETV3 ETV7 EXO1 EXOC2 EXOC3 EXOSC4 EXOSC5 EXOSC8 EXPH5 EXT1 EZH2 FABP4 FABP5 FABP7 FAM110B FAM114A1 FAM120A FAM149A FAM169A FAM216A FAM222B FAM32A FAM3A FAM50A FAM53B FANCI FASTK FBN2 FBXL18 FBXL6 FBXO2 FBXO21 FBXO28 FBXO46 FBXO5 FBXO7 FBXO9 FCGBP FCGR2B FDFT1 FEN1 FERRY3 FEZF2 FFAR3 FGF5 FGFR2 FILIP1L FKBP2 FKBP3 FKRP FLAD1 FLII FLNA FLNC FLRT1 FLT1 FMOD FMR1 FN3KRP FOXF2 FOXJ2 FOXJ3 FOXM1 FOXRED2 FRMD4A FRMPD4 FRY FUT1 FUT8 FXYD5 FZD1 FZD2 FZD7 FZD9 G6PC3 GABPB1 GABRB1 GABRB3 GAGE1 GALE GALNT1 GALNT7 GART GAS1 GAS6 GATA6 GATAD1 GATAD2A GATB GBE1 GBF1 GCK GCKR GCLC GCNT1 GDE1 GDF10 GDF15 GDPD3 GEMIN4 GFPT1 GFUS GGCX GIN1 GINS1 GINS4 GIPC1 GJA5 GJB1 GJC2 GLRX GLRX3 GLUL GMDS GMFG GMNN GMPPA GNA11 GNAI2 GNAS GNB2 GNB5 GNE GNL2 GNPDA1 GNRH1 GOLGA3 GOLGA7 GOLGB1 GOLIM4 GOLPH3 GOLPH3L GON4L GOSR2 GOT1 GPAA1 GPATCH2L GPHN GPI GPLD1 GPNMB GPR153 GPR162 GPR4 GPR63 GPR65 GPRC5B GPSM2 GPX7 GRAMD1B GRB7 GRHPR GRM1 GRPEL1 GRSF1 GRTP1 GRWD1 GSDMD GSK3B GSPT1 GSTP1 GTF2A2 GTF2B GTF2H1 GTF3C5 GTPBP1 GTPBP4 H1-2 H2AZ1 HADHA HADHB HAPLN2 HARS1 HAT1 HAX1 HBP1 HDAC2 HDAC6 HDC HDDC2 HDHD3 HECA HEMK1 HERC3 HERC4 HERC6 HES2 HGD HIBCH HIF1A HIF1AN HIGD2A HIP1R HIPK2 HJURP HK1 HK2 HLA-B HLA-C HLA-DOA HLA-E HLX HMG20B HMGA1 HMGA2 HMGB2 HMGCS1 HMGN1 HMGN2 HMGXB4 HMMR HMOX1 HNRNPA1 HNRNPA2B1 HNRNPF HNRNPK HNRNPUL1 HOMER3 HOPX HOXA2 HOXB3 HOXC8 HPCAL1 HPD HPS4 HRAS HRK HSD11B2 HSD17B11 HSD17B6 HSF1 HSP90AA1 HSP90B1 HSPA4 HSPA5 HSPA6 HSPB1 HSPG2 HSPH1 HTATSF1 HTRA2 HYAL1 HYAL3 IARS1 IARS2 IBTK ICAM3 ICAM5 ICOSLG IDH3A IFI16 IFI35 IFNAR1 IFRD2 IFT38 IFT52 IFT88 IGF1R IGF2R IGFBP4 IGFBP6 IGFBP7 IGSF3 IKBKG IKZF2 IL10 IL10RA IL12RB2 IL18 IL1R1 IL21R IL22RA1 IL2RA IL33R IL36R IL36RN ILF2 ILK ILRUN IMP3 IMPACT IMPDH2 INF2 INPP1 INPP5A INPP5B INPP5K INSIG1 INSR INTS13 INTS15 INTS7 IP6K2 IPO9 IQGAP1 IQGAP2 IQSEC3 IRF4 IRF7 IRF8 IRS2 ISG15 ISG20L2 ISOC1 ITCH ITGA10 ITGB1BP1 ITGB3BP ITGB5 ITM2A ITPA ITPK1 ITPKC ITPR3 IVNS1ABP IZUMO4 JADE2 JAK2 JHY JPT1 JTB JUP KALRN KANSL2 KAT7 KCNB1 KCNC4 KCND2 KCND3 KCNH2 KCNJ10 KCNJ3 KCNJ4 KCNJ8 KCNK3 KCNMB1 KCNV1 KCTD15 KCTD5 KDELR2 KDM1A KDM4C KDM5A KDM6A KDM6B KDM7A KERA KHDRBS2 KIAA0232 KIAA0513 KIAA1549L KIF11 KIF13B KIF14 KIF15 KIF18B KIF1A KIF20A KIF22 KIF3B KIF3C KIFBP KIFC1 KIN KITLG KLF11 KLF13 KLF3 KLF8 KLHDC10 KLHDC3 KLHDC4 KLHDC8A KLHL22 KLHL29 KLHL36 KLRF1 KNL1 KNTC1 KPNA1 KPNA2 KPNA5 KRCC1 KRR1 KRT10 KRT8 KYAT1 LACTB2 LAD1 LAMA2 LAMB3 LAMC1 LAMP3 LCK LCMT1 LCOR LDB1 LDLRAD4 LDLRAP1 LEPR LEPROT LETM1 LETMD1 LGALS2 LGALS3 LGALS3BP LHPP LIAS LIG1 LIG4 LILRA2 LILRB1 LIMD2 LIMS1 LIN37 LIPA LIPG LLGL2 LMBR1L LMF1 LMNA LMNB2 LMO2 LMTK2 LOXL2 LPAR3 LPAR6 LPGAT1 LPIN2 LPXN LRCH3 LRIG2 LRP10 LRPAP1 LRRC41 LRRC59 LRRTM4 LSM12 LSM14A LSM3 LSM4 LSM5 LSM8 LSS LST1 LTBP3 LUC7L2 LUZP1 LY75 LYPLA1 LZTR1 MAD2L1BP MAG MAGED1 MAGED2 MAK16 MAN1A1 MAN1C1 MAN2B1 MANBA MANEA MAP2K2 MAP2K3 MAP2K6 MAP3K2 MAP3K3 MAP3K7 MAP3K9 MAP7 MAPK1IP1L MAPKAPK2 MAPKAPK5 MARCKS MARCO MARK1 MAST1 MAT2B MBNL1 MBP MBTPS2 MCCC2 MCF2 MCFD2 MCM10 MCM3 MCM5 MCM6 MCPH1 MCRS1 MCTS1 MCUR1 MDFIC MDH1 ME1 MED1 MED16 MED8 MEF2D MEPCE METTL18 METTL4 MEX3C MFF MGA MGAT2 MICU1 MID2 MILR1 MIOS MIS12 MKI67 MKRN2 MLEC MLF1 MLX MMP19 MMP2 MMP24 MMP27 MMRN2 MOAP1 MOB1A MOB3B MOBP MOCOS MOCS1 MOCS3 MOG MORC2 MORC3 MORF4L2 MOSPD3 MPC2 MPDZ MPI MPRIP MPZ MPZL1 MRM2 MROH7 MRPL12 MRPL17 MRPL19 MRPL20 MRPS11 MRPS12 MRPS14 MRPS16 MRPS2 MRPS22 MRPS28 MRPS33 MRPS34 MRTO4 MS4A2 MSH6 MSMO1 MSN MSR1 MT2A MTA1 MTAP MTFR1 MTHFD1 MTHFD2 MTIF2 MTMR3 MTSS1 MTSS2 MUL1 MUTYH MVP MX2 MYBPC3 MYBPH MYC MYCBP MYCT1 MYD88 MYF5 MYL4 MYL6B MYO1C MYO1D MYO1F MYOZ2 MZF1 N4BP2L1 NAA35 NAA50 NACA NACAD NAE1 NAGPA NAMPT NANS NAP1L1 NARS1 NAT10 NAT9 NBR1 NCAM1 NCAPD2 NCAPD3 NCAPG NCAPG2 NCAPH NCF2 NCF4 NCOA4 NCOR2 NCR3 NCS1 NDFIP1 NDN NDOR1 NDRG4 NDST1 NDUFA8 NDUFA9 NDUFAB1 NDUFAF1 NDUFAF3 NDUFB1 NDUFB11 NDUFB2 NDUFB3 NDUFB6 NDUFC1 NDUFS4 NDUFS6 NDUFS7 NDUFS8 NEB NECTIN1 NEDD4 NEIL3 NEK2 NELFB NET1 NEU3 NEUROD2 NEUROD6 NF1 NF2 NFATC4 NFIC NFIL3 NFKBIA NFKBIE NFRKB NFS1 NFYC NHEJ1 NHERF2 NHP2 NIN NIPBL NIPSNAP2 NIPSNAP3B NIT1 NKAIN1 NKX3-1 NME4 NME5 NOC2L NOL8 NOLC1 NOP16 NOP56 NOSIP NOTCH2 NOVA2 NPEPPS NPY1R NQO1 NR1D2 NR2F2 NR2F6 NR4A1 NR4A3 NR6A1 NRBP1 NRF1 NRIP1 NSA2 NSG1 NSMF NT5C NT5DC3 NTRK3 NUCKS1 NUDCD3 NUP54 NUP85 NUP88 NUP98 NUSAP1 NXN NXPH4 NYNRIN OARD1 OAT OCA2 OGDHL OLFML1 OLFML2B OLR1 OPLAH OR12D3 ORC1 ORC2 ORC3 ORC5 ORC6 ORM1 OS9 OSBPL2 OSGEP OSGIN1 OSGIN2 OSTF1 OSTM1 OTUD4 OVOL1 OXA1L P3H3 P4HA2 PA2G4 PAAF1 PACC1 PAF1 PAFAH1B3 PAICS PAK2 PAK4 PALM PALS1 PAM16 PAPPA PAPSS2 PAQR6 PARD3 PARN PARP16 PARP2 PARP3 PARP6 PATZ1 PAX3 PAXIP1 PBXIP1 PCBD1 PCBP3 PCCB PCDH12 PCDHA9 PCDHB3 PCDHGC3 PCGF2 PCLAF PCM1 PCMT1 PCNA PCNX2 PCYOX1L PCYT1A PCYT2 PDCD11 PDCD1LG2 PDE1B PDE4A PDE4D PDE5A PDE7B PDGFB PDGFRB PDHB PDHX PDIA3 PDIA4 PDK3 PDP1 PDPR PDS5A PDSS1 PDSS2 PDXK PDYN PDZD7 PEBP1 PEMT PEX10 PEX6 PFDN1 PFDN2 PFKFB3 PFN1 PGAM1 PGAP6 PGBD5 PGLS PGM1 PGP PGPEP1 PGRMC1 PGS1 PHB1 PHB2 PHF8 PHKG2 PHTF2 PHYH PI4KA PIGC PIGF PIGL PIGP PIK3C2B PIK3C2G PIK3R4 PIP4K2B PJA1 PKMYT1 PKN1 PKP4 PLA2G15 PLA2G4A PLAAT4 PLAGL2 PLAUR PLCB3 PLCD1 PLCL1 PLCXD1 PLEKHA5 PLEKHA6 PLEKHB1 PLEKHG3 PLIN2 PLK1 PLOD3 PLPPR4 PLS3 PLSCR4 PLVAP PLXNB2 PMF1 PMM2 PMS1 PMVK PNISR PNP POFUT2 POLA1 POLA2 POLD2 POLDIP3 POLE POLE2 POLR1E POLR2G POLR2I POLR2L POLR3K POMP POP1 POP4 POP5 POP7 PPA2 PPAT PPFIA4 PPFIBP1 PPIC PPIH PPIP5K2 PPL PPOX PPP1CA PPP1CC PPP1R37 PPP1R8 PPP2CA PPP2R2A PPP2R5A PPP2R5C PPP3CB PPP4C PPP4R2 PPP5C PPRC1 PQBP1 PRAMEF10 PRC1 PRCP PRDX1 PRDX3 PRDX4 PREB PRELID3A PRELID3B PRELP PRICKLE3 PRKACA PRKAG1 PRKAG2 PRKCSH PRKD1 PRKD3 PRKN PRLR PRMT1 PRMT5 PRODH PROZ PRPF19 PRPF3 PRPF38B PRPF4 PRPSAP2 PRR15L PRR16 PRR36 PRR7 PRRC2B PRRG2 PRSS16 PRSS3 PRUNE2 PSD3 PSEN1 PSMA7 PSMB1 PSMB3 PSMB5 PSMB6 PSMB7 PSMB8 PSMB9 PSMC4 PSMD13 PSMD14 PSMD3 PSMD4 PSMD6 PSMD9 PSME1 PSME2 PSME3 PSMG1 PSMG2 PSRC1 PTAFR PTBP1 PTBP3 PTCD2 PTCD3 PTGES2 PTGS1 PTH1R PTK2B PTK6 PTOV1 PTPN1 PTPN11 PTPN18 PTPN21 PTPN22 PTPN4 PTPN7 PTPRA PTPRF PTPRH PTPRN2 PTTG1 PTTG1IP PUF60 PUM1 PUS7 PWP1 PYGO1 PYROXD1 QSER1 QSOX1 RAB11A RAB1A RAB22A RAB3GAP2 RAB4A RAB5A RAB6B RAB8B RACGAP1 RAD51 RAD51C RAE1 RAF1 RAI14 RAI2 RALA RALBP1 RALY RAMP2 RANBP1 RANBP10 RANBP6 RANGAP1 RAP1GDS1 RARRES1 RARRES2 RASAL1 RASIP1 RASL10A RASL12 RASSF4 RBBP6 RBBP8 RBCK1 RBM14 RBM22 RBM23 RBM42 RBMS2 RCAN2 RCAN3 RCOR1 RDH11 REC8 RECQL REEP4 RELA REPIN1 REPS2 RERGL REST RETREG3 RFC2 RFK RFPL2 RFWD3 RFX3 RGCC RGS11 RGS13 RGS14 RGS16 RGS5 RHCE RHOC RHOD RIBC2 RIC3 RING1 RIPOR1 RIT2 RNASE1 RNASE6 RNASET2 RNF11 RNF115 RNF138 RNF167 RNF38 RNF43 RNF44 RNF6 RNFT2 RNMT RNPEP ROCK1 ROCK2 RPA1 RPA3 RPAP1 RPAP2 RPAP3 RPE RPF1 RPH3AL RPIA RPL13A RPL14 RPL15 RPL17 RPL19 RPL23A RPL24 RPL26 RPL26L1 RPL27 RPL27A RPL29 RPL31 RPL32 RPL35A RPL36 RPL36AL RPL37 RPL37A RPL4 RPL5 RPL7A RPL8 RPLP1 RPLP2 RPN1 RPP30 RPP40 RPS12 RPS13 RPS14 RPS15A RPS16 RPS19 RPS2 RPS21 RPS23 RPS24 RPS25 RPS27 RPS27A RPS27L RPS3 RPS4X RPS4Y1 RPS6 RPS6KA1 RPS6KA2 RPS6KA6 RPSA RPUSD2 RRAD RRAGA RRBP1 RRM2 RRP1B RRS1 RSAD1 RSF1 RSU1 RTN2 RTN3 RTN4 RUBCNL RUFY3 RUNDC3B RUNX2 RUSC2 RUVBL1 RXRB RXYLT1 RYBP RYR3 S100A6 S100A8 S1PR1 S1PR5 SACM1L SAMD4A SAP30 SAR1A SARAF SAT1 SBSPON SCARB1 SCARF1 SCFD1 SCGB1D2 SCML2 SCN4A SCNN1D SCP2 SCRG1 SCRN3 SCYL2 SDC1 SDHB SDHD SDS SEC11A SEC13 SEC16A SEC22A SEC23IP SELENBP1 SELENOT SELENOW SEMA3A SEMA6A SENP3 SENP6 SENP7 SEPHS1 SERBP1 SERF2 SERGEF SERPINB13 SERPINB6 SERPINH1 SESN1 SEZ6L2 SF3A1 SF3A3 SF3B1 SF3B2 SF3B3 SF3B4 SFPQ SFSWAP SGCE SGPP1 SGSM2 SH3BGRL SH3GL2 SH3PXD2A SHB SHCBP1 SHLD2 SHMT2 SHOC2 SHQ1 SIAH1 SIDT1 SIGLEC8 SINHCAF SIPA1L3 SIRT4 SIT1 SKIC2 SKIC8 SKP1 SLC11A1 SLC11A2 SLC12A4 SLC12A9 SLC16A3 SLC16A4 SLC19A1 SLC19A2 SLC1A2 SLC1A5 SLC24A2 SLC25A10 SLC25A11 SLC25A15 SLC25A17 SLC25A3 SLC25A36 SLC25A44 SLC25A5 SLC25A6 SLC26A2 SLC26A4 SLC27A2 SLC27A6 SLC29A3 SLC2A10 SLC2A11 SLC2A4RG SLC30A1 SLC30A9 SLC31A1 SLC31A2 SLC35B1 SLC38A10 SLC39A1 SLC39A14 SLC3A2 SLC49A3 SLC52A1 SLC5A6 SLC67A1 SLC75A1 SLC7A1 SLC8A2 SLC9D1 SLCO4A1 SLCO4C1 SLIRP SLTM SMAD2 SMARCA1 SMARCA4 SMARCC1 SMARCD2 SMC2 SMG1 SMPD3 SMS SNAI2 SNAPC1 SNAPC4 SNCB SND1 SNF8 SNRNP200 SNRNP25 SNRPA SNRPC SNRPD1 SNRPE SNRPF SNRPG SNX13 SNX17 SNX24 SOCS7 SOD1 SOD2 SOD3 SOS2 SOX3 SOX4 SP3 SPAG5 SPAG7 SPARCL1 SPATA7 SPC25 SPCS1 SPDL1 SPEN SPG21 SPON2 SPOP SPRYD7 SPTLC2 SQSTM1 SREBF1 SRGAP2 SRM SRPX SRRM1 SRRM2 SSB SSBP1 SSBP3 SSX7 ST7 STAC STAP1 STARD13 STARD5 STAT3 STAU1 STEEP1 STIL STIP1 STK16 STK25 STK38 STK38L STK39 STMN2 STMN3 STOM STUB1 STUM STX12 STX4 STX8 STXBP1 STXBP5L SUB1 SUCLG1 SUCLG2 SUPT16H SUPT20H SUPT7L SUPV3L1 SURF1 SVEP1 SYMPK SYNC SYNE2 SYNGR1 SYNJ1 SYNRG SYPL1 SYT11 SZT2 TACC3 TADA3 TAF1 TAF10 TAF1D TAF4 TAF5L TAF6 TAF9 TALDO1 TARS1 TAS2R16 TASOR2 TATDN2 TAX1BP1 TBC1D13 TBC1D17 TBC1D5 TBCC TBL1X TBL2 TBP TBX3 TBX5 TBXA2R TCEA2 TCEAL4 TCERG1 TCF21 TCN1 TCP11L1 TCTN3 TDG TDRKH TEAD3 TECR TEK TELO2 TENT4A TES TESC TESK1 TET3 TEX14 TEX2 TFAM TFAP2A TFAP2C TFCP2L1 TFDP1 TFG TFPI2 TGFBRAP1 TGM2 THAP4 THBS1 THBS2 THNSL1 THOC7 THOP1 THRAP3 TIAL1 TIMELESS TIMM10 TIMM13 TIMM17A TIMM9 TINF2 TIPIN TJP2 TK1 TKT TLE1 TLE3 TLR3 TLR7 TM4SF5 TM9SF2 TMBIM6 TMCC2 TMCO1 TMED3 TMED9 TMEFF1 TMEM100 TMEM106C TMEM109 TMEM126B TMEM127 TMEM135 TMEM151B TMEM164 TMEM185B TMEM208 TMEM222 TMEM259 TMEM267 TMEM43 TMEM59L TMEM74B TMEM87A TMEM97 TMEM9B TMPO TMX1 TMX4 TNF TNFAIP2 TNFRSF11A TNFRSF17 TNFSF12 TNK2 TNRC6B TOMM34 TOP2A TOP3B TOR1AIP1 TP53 TP63 TP73 TPBG TPCN1 TPD52L1 TPI1 TPK1 TPM1 TPO TPP1 TPPP TPR TPX2 TRA2B TRAF4 TRAK2 TRAPPC14 TRAPPC2 TRAPPC3 TREM2 TRIAP1 TRIB3 TRIM13 TRIM28 TRIM3 TRIM32 TRIM36 TRIM37 TRIM46 TRIP10 TRIP13 TRIP6 TRMT11 TRMT13 TRO TROAP TRPM1 TRPV4 TSC2 TSG101 TSLIG3A TSNAX TSPAN14 TSPAN3 TSPAN31 TSPAN4 TSPAN6 TSPO TSPOAP1 TSPYL1 TSR1 TST TTC31 TTC39A TTF1 TTLL1 TTLL12 TUBA4A TUBB TUBB3 TUBG1 TUSC3 TUT1 TUT4 TWF2 TXNL4A TXNRD2 TYMS TYROBP TYRP1 U2AF2 UBAP2L UBE2A UBE2C UBE2D1 UBE2D2 UBE2G1 UBE2I UBE2L6 UBE2M UBE2S UBE2W UBE3C UBR4 UBXN6 UBXN7 UCHL5 UCK2 UCP3 UEVLD UGGT1 UGP2 UIMC1 ULK2 UMPS UNC119B UNKL UQCR10 UQCRC2 UQCRFS1 UQCRH URB1 URB2 URM1 UROS USB1 USF2 USP19 USP21 USP27X USP39 USP8 UTP6 VAPB VAT1 VCAN VCL VCPIP1 VDAC1 VDAC3 VDR VEGFA VEZF1 VGLL4 VHL VIM VIP VPS13A VPS13B VPS26A VPS28 VPS37B VPS39 VPS45 VPS4A VPS52 VRK3 VSNL1 WAPL WAS WASF2 WASHC4 WASHC5 WDCP WDR1 WDR12 WDR18 WDR25 WDR3 WDR37 WDR45 WDR47 WDR73 WDR77 WDTC1 WFS1 WHR1 WHRN WNT4 WNT7A WRAP53 WWC2 XBP1 XDH XPNPEP3 XPO1 XPOT XRCC5 YBX1 YBX3 YEATS4 YIF1A YIPF3 YIPF5 YKT6 YLPM1 YRDC YTHDF2 ZAP70 ZBTB11 ZBTB16 ZBTB17 ZBTB3 ZBTB32 ZBTB33 ZBTB40 ZBTB5 ZC2HC1A ZC3H11A ZC3H15 ZC3H4 ZCCHC8 ZCWPW1 ZDHHC18 ZDHHC24 ZDHHC6 ZDHHC7 ZFAND6 ZFP36 ZFP36L2 ZFX ZKSCAN4 ZKSCAN8 ZMAT5 ZMPSTE24 ZNF10 ZNF117 ZNF132 ZNF136 ZNF148 ZNF154 ZNF165 ZNF174 ZNF185 ZNF189 ZNF202 ZNF207 ZNF211 ZNF215 ZNF225 ZNF226 ZNF227 ZNF234 ZNF235 ZNF254 ZNF274 ZNF277 ZNF331 ZNF334 ZNF395 ZNF415 ZNF419 ZNF440 ZNF442 ZNF45 ZNF473 ZNF550 ZNF576 ZNF580 ZNF586 ZNF667 ZNF668 ZNF669 ZNF692 ZNF696 ZNF7 ZNF711 ZNF75D ZNF770 ZNF783 ZNF813 ZNF821 ZNF83 ZNF93 ZNHIT2 ZNHIT3 ZPR1 ZWILCH ZWINT
